Paper: PMC5940770 (part 42 of 49)
Gene lists read by software from the paper's tables and supplementary files (Rummagene). Names were converted to human gene symbols, whatever the organism studied; row order is not kept.

Column: 41598_2018_25357_MOESM4_ESM.xlsx-Pathway_database-Unnamed_863
Caption: we queried the induced DE genes in the MSigDB database32. Nine of the top 1**5**  Supplementary table 5
Genes (25): SIX3 GUCY1B1 PIAS1 OGT OCA2 SFTPD RPL18A SYNRG YKT6 RANBP9 NFRKB PTK2B LEPR TXNIP RPL31 SLC6A2 PTPRH KLRC1 SLC34A2 MPP3 RAF1 OPRL1 REC8 HS3ST2 SST

Column: 41598_2018_25357_MOESM4_ESM.xlsx-Pathway_database-Unnamed_864
Caption: we queried the induced DE genes in the MSigDB database32. Nine of the top 1**5**  Supplementary table 5
Genes (25): SLC6A4 RANGAP1 TAF1 RECQL OPA1 PTK6 RPL34 SSTR1 NFS1 KLRC2 RALY GYPC LETM1 TYK2 RPL19 YRDC SLC35A1 OLR1 SIX6 SGCA MPZ HS3ST3A1 PIAS4 PTPRJ OPRM1

Column: 41598_2018_25357_MOESM4_ESM.xlsx-Pathway_database-Unnamed_865
Caption: we queried the induced DE genes in the MSigDB database32. Nine of the top 1**5**  Supplementary table 5
Genes (25): HS3ST3B1 LGALS1 HACD1 OR10J1 TAF10 SLC6A7 RPL21 SSTR2 MPZL1 PTPRK OPCML KLRF1 SLC38A3 OPALIN TYROBP RPL35 NFX1 SLC40A1 PIF1 RAN RASSF9 YWHAH GYS2 RECQL4 SGCB

Column: 41598_2018_25357_MOESM4_ESM.xlsx-Pathway_database-Unnamed_866
Caption: we queried the induced DE genes in the MSigDB database32. Nine of the top 1**5**  Supplementary table 5
Genes (25): RPL22 SLIT1 PIN1 RPL37 MRAS PTPN12 OR1D2 LGALS3BP OPRM1 ZDHHC17 SSTR3 SGCD TAF11 RANBP2 KLRG1 SLC6A9 SLC39A2 HS6ST1 HACL1 RB1 OPN1LW PTPRM NFYA RECQL5 UBA1

Column: 41598_2018_25357_MOESM4_ESM.xlsx-Pathway_database-Unnamed_867
Caption: we queried the induced DE genes in the MSigDB database32. Nine of the top 1**5**  Supplementary table 5
Genes (25): TAF12 SLC3A1 RELA OPN1MW NFYB RBBP5 OR1D4 UBA2 SLC7A1 RPL23A RANBP9 PIR PTPN13 OPTN RPL38 SSTR4 ZFYVE16 SLIT2 HSD17B10 MRC1 PTPRN SGCE LGALS9 HADH KLRK1

Column: 41598_2018_25357_MOESM4_ESM.xlsx-Pathway_database-Unnamed_868
Caption: we queried the induced DE genes in the MSigDB database32. Nine of the top 1**5**  Supplementary table 5
Genes (25): PTPRN2 SLC7A2 MS4A1 TAF13 SLIT3 SSTR5 OPN1SW LGR5 HSD17B2 OR1E2 ORMDL1 SLC40A1 UBA3 RANGAP1 KPNA1 HADHB RBFOX1 RPL39 RPL24 REPIN1 PTPN14 ZFYVE9 SGCG NFYC PISD

Column: 41598_2018_25357_MOESM4_ESM.xlsx-Pathway_database-Unnamed_869
Caption: we queried the induced DE genes in the MSigDB database32. Nine of the top 1**5**  Supplementary table 5
Genes (25): SLC7A6 OSTC OPN3 HSD3B1 HAO1 LHB REST RPL3L MS4A2 SH3GL1 TAF2 RBM14 PTPN18 NHEJ1 SMN1 KPNA3 RPL26 OR3A2 PITX2 RASSF9 TAAR1 UBA5 SLC43A1 PTPRO ZBTB18

Column: 41598_2018_25357_MOESM4_ESM.xlsx-Pathway_database-Unnamed_870
Caption: we queried the induced DE genes in the MSigDB database32. Nine of the top 1**5**  Supplementary table 5
Genes (25): ZW10 PTPN2 RB1 TAF4 TAAR2 PTPRS HAO2 RPL4 SLC4A1 HSD3B2 RPL27A KPNB1 MSMO1 RBM39 SH3GL2 OTOF SLC7A7 LHCGR NHP2 OR52A1 OPN4 PKN3 REV1 SMAD2 UBA52

Column: 41598_2018_25357_MOESM4_ESM.xlsx-Pathway_database-Unnamed_871
Caption: we queried the induced DE genes in the MSigDB database32. Nine of the top 1**5**  Supplementary table 5
Genes (25): UBA6 TAF5 NIM1K MSN KRTCAP2 PTPRT TAAR5 PTPN21 RBPJ RPL41 OXA1L HSP90B1 REV3L SLC7A8 ZWINT SH3GL3 LIFR OPRD1 ORAI1 PLRG1 HAUS2 SMARCA1 SLC4A3 RPL28 RBBP5

Column: 41598_2018_25357_MOESM4_ESM.xlsx-Pathway_database-Unnamed_872
Caption: we queried the induced DE genes in the MSigDB database32. Nine of the top 1**5**  Supplementary table 5
Genes (24): HTATIP2 KTN1 UBA7 PMF1 SLC4A4 NKX2-5 PTPRU RCC1 LILRA1 REXO2 RBFOX1 RPL29 MSR1 OXCT1 TAAR6 SHC3 PTPN22 SLC7A9 TAF6 SMPD1 RPL5 OPRK1 HAX1 OSMR

Column: 41598_2018_25357_MOESM4_ESM.xlsx-Pathway_database-Unnamed_873
Caption: we queried the induced DE genes in the MSigDB database32. Nine of the top 1**5**  Supplementary table 5
Genes (24): LILRA2 L2HGDH SLC8A1 RBM14 SHH PTPN3 RPL6 OXCT2 SLC5A1 PML PTPRZ1 HTR1A NKX2-8 TAF6L OPRL1 OTOF HBA2 RCN1 SMTN RFC1 MST1R UBE2A TAAR8 RPL3

Column: 41598_2018_25357_MOESM4_ESM.xlsx-Pathway_database-Unnamed_874
Caption: we queried the induced DE genes in the MSigDB database32. Nine of the top 1**5**  Supplementary table 5
Genes (24): UBE2B RBM39 SLCO1B1 TAF7 RFC3 HBB LILRA3 SLC5A3 NKX3-2 HTR1B PTPN4 OPRM1 MTFR1 OXGR1 SHOX TAC1 RPL7 SMURF1 OXSM PMS1 RPL30 L3MBTL4 RELA CAVIN1

Column: 41598_2018_25357_MOESM4_ESM.xlsx-Pathway_database-Unnamed_875
Caption: we queried the induced DE genes in the MSigDB database32. Nine of the top 1**5**  Supplementary table 5
Genes (24): RBPJ RPL7A RPL31 RFC4 PTPN5 REPIN1 SLC5A6 HTR1D SHOX2 RAB13 LAMB1 OXTR SLCO1B3 TAF8 P4HA1 OR10J1 PNKP SNAI2 UBE2C TAC3 HBD NLRP12 MTNR1A LILRB2

Column: 41598_2018_25357_MOESM4_ESM.xlsx-Pathway_database-Unnamed_876
Caption: we queried the induced DE genes in the MSigDB database32. Nine of the top 1**5**  Supplementary table 5
Genes (24): HTR1E PTPN6 UBE2D1 PNMA1 RCC1 LILRB3 P2RX1 TAF9 RAB26 P4HB SNCA NME2 HBE1 RPL34 RPL8 TACR1 LAMP1 SHROOM2 MTNR1B OR1D2 RER1 SLCO2A1 RFX3 SLC6A2

Column: 41598_2018_25357_MOESM4_ESM.xlsx-Pathway_database-Unnamed_877
Caption: we queried the induced DE genes in the MSigDB database32. Nine of the top 1**5**  Supplementary table 5
Genes (24): UBE2D2 SLC6A4 RAB35 RPL9 PAFAH1B1 LILRB4 SNRK RCN1 TBP LAMP2 OR1D4 HTR1F RETSAT HBQ1 PNO1 MUC1 TACR2 PTPN7 SHROOM3 RPL35 RGMB P2RX3 NMI SLMAP

Column: 41598_2018_25357_MOESM4_ESM.xlsx-Pathway_database-Unnamed_878
Caption: we queried the induced DE genes in the MSigDB database32. Nine of the top 1**5**  Supplementary table 5
Genes (24): PTPN9 MUC20 LILRB5 SMPD2 RAMP1 RPN1 SLC6A7 RPL37 LAMTOR5 LANCL1 REXO4 TACR3 HTR2A SNTG2 SHROOM4 P2RX4 PNRC1 NMT1 TEP1 RIPPLY1 RELA UBE2D3 OR1E2 PAK4

Column: 41598_2018_25357_MOESM4_ESM.xlsx-Pathway_database-Unnamed_879
Caption: we queried the induced DE genes in the MSigDB database32. Nine of the top 1**5**  Supplementary table 5
Genes (24): RPL38 TERT P2RX5 NMT2 LAPTM5 RAMP2 MUC4 RFC1 SLC6A9 TAS1R1 REPIN1 HBZ SOCS5 HTR2B RPN2 SORL1 LIMD1 POLA1 PTPRB PALM OR3A2 SIAH1 RNASE2 UBE2D4

Column: 41598_2018_25357_MOESM4_ESM.xlsx-Pathway_database-Unnamed_880
Caption: we queried the induced DE genes in the MSigDB database32. Nine of the top 1**5**  Supplementary table 5
Genes (24): RPL39 LARGE1 POLD1 RAMP3 TAS1R2 HTR3A NNAT SOD1 SLC7A1 HCCS PTPRC OR52A1 RFC2 P2RX6 RNASE3 UBE2E1 SPN PAM SIM1 RPS10 MUSK TGFBR1 RER1 LIMK1

Column: 41598_2018_25357_MOESM4_ESM.xlsx-Pathway_database-Unnamed_881
Caption: we queried the induced DE genes in the MSigDB database32. Nine of the top 1**5**  Supplementary table 5
Genes (24): POLD2 HTR3B TGFBR2 LITAF TAS1R3 HCFC1 RFC3 RPS11 NOL3 SLC7A2 SIM2 UBE2E2 PRKN LAT RETSAT PTPRD MYH9 P2RX7 SOX10 RNASE6 SSPN RPL3L RCE1 ORAI1

Column: 41598_2018_25357_MOESM4_ESM.xlsx-Pathway_database-Unnamed_882
Caption: we queried the induced DE genes in the MSigDB database32. Nine of the top 1**5**  Supplementary table 5
Genes (24): RDH8 SOX11 PTPRE LAT2 PC MYO16 RPL4 RNASEH1 HTR4 SSTR1 UBE2E3 RPS12 P2RY1 SLC7A6 SIRT2 REXO4 THRAP3 LPAR2 RFC4 POLD4 NOL8 TBXA2R OSMR HCFC2

Column: 41598_2018_25357_MOESM4_ESM.xlsx-Pathway_database-Unnamed_883
Caption: we queried the induced DE genes in the MSigDB database32. Nine of the top 1**5**  Supplementary table 5
Genes (24): PTPRH LPAR3 SLC7A7 RGMB RFC1 NOLC1 SOX13 LAX1 OTOF TIAM1 SSTR2 RFC5 RNASEH2A TIMM10 POLE PCCB P2RY11 HCLS1 MYO1A RPS17 SIX1 RPL41 UBE2F HTR5A

Column: 41598_2018_25357_MOESM4_ESM.xlsx-Pathway_database-Unnamed_884
Caption: we queried the induced DE genes in the MSigDB database32. Nine of the top 1**5**  Supplementary table 5
Genes (24): RNASET2 LAYN SLC7A8 TIMM13 OXGR1 SSTR3 SOX14 RFC2 HTR6 PCGF5 RPL5 MYO1C LPAR4 HCRT NONO P2RY2 PTPRJ TIAM2 UBE2G1 SIX3 RGR RGS12 RPS19 POLE3

Column: 41598_2018_25357_MOESM4_ESM.xlsx-Pathway_database-Unnamed_885
Caption: we queried the induced DE genes in the MSigDB database32. Nine of the top 1**5**  Supplementary table 5
Genes (24): SSTR4 SOX15 LPXN SLC7A9 RPS2 RNF14 HDAC1 PTPRM NOP14 RFC3 SIX6 LBR TRH PCK2 POLE4 RGS19 TIMM17A RPL6 P2RY4 UBE2G2 HTR7 RHOT1 MYOF OXTR

Column: 41598_2018_25357_MOESM4_ESM.xlsx-Pathway_database-Unnamed_886
Caption: we queried the induced DE genes in the MSigDB database32. Nine of the top 1**5**  Supplementary table 5
Genes (24): SOX3 NBEA RPL7 RHAG SLC8A1 RFC4 HDAC10 P2RX1 RPS27 TIMM17B P2RY6 UBE2H PTPRN2 LCK RHOT2 SLIT1 RNF4 PCM1 NOP56 TRHR HTRA2 LRP6 SSTR5 POLH

Column: 41598_2018_25357_MOESM4_ESM.xlsx-Pathway_database-Unnamed_887
Caption: we queried the induced DE genes in the MSigDB database32. Nine of the top 1**5**  Supplementary table 5
Genes (23): HVCN1 POLI SLIT2 RNGTT RPS3 SLCO1B1 RFC5 PALM NOP58 ST14 HDAC2 SOX8 PTPRO RNF19A LRP8 RPL7A RHBDL1 TRIO LCT TIMM23 P2RX3 NCAM1 PCMT1

Column: 41598_2018_25357_MOESM4_ESM.xlsx-Pathway_database-Unnamed_888
Caption: we queried the induced DE genes in the MSigDB database32. Nine of the top 1**5**  Supplementary table 5
Genes (24): RNMT LRRN2 NOTCH2 UBE2J1 PCDH1 ICA1 RHBG RPL8 TIMM50 SPARC RPS3A RGS12 LDLR SLCO1B3 PTPRR RPA1 NCAM2 ST3GAL5 HDAC3 P2RX4 TRPC3 PCSK2 POLQ SLIT3

Column: 41598_2018_25357_MOESM4_ESM.xlsx-Pathway_database-Unnamed_889
Caption: we queried the induced DE genes in the MSigDB database32. Nine of the top 1**5**  Supplementary table 5
Genes (24): RHCE NOTCH4 PTPRT ICAM1 TRPC6 SMN1 LTA STAB1 SPEG TIMM8B RPA2 SLCO2A1 RHOT1 HDAC4 POLR1C NCF4 RPS4Y1 RPL9 PCSK5 LDLRAP1 RNPS1 PCDH11X P2RX5 UBE2J2

Column: 41598_2018_25357_MOESM4_ESM.xlsx-Pathway_database-Unnamed_890
Caption: we queried the induced DE genes in the MSigDB database32. Nine of the top 1**5**  Supplementary table 5
Genes (24): P2RX6 SLMAP RORB TRPC7 RPA3 PTPRU UBE2K PCDH12 STAB2 RPN1 TIMM9 LTB POLR1E HDAC5 SPG7 NOVA1 ICAM2 SMAD1 LEMD3 RPS5 RHOT2 NCKAP1L RHCG PCSK7

Column: 41598_2018_25357_MOESM4_ESM.xlsx-Pathway_database-Unnamed_891
Caption: we queried the induced DE genes in the MSigDB database32. Nine of the top 1**5**  Supplementary table 5
Genes (24): RNF19A STBD1 SMPD2 RPS6KA4 RP9 RHD RPA4 HDAC6 NCR2 NDC1 PCDH7 PDCD4 TSHB SPHK1 SMAD2 P2RX7 POLR2A UBE2L3 PTPRZ1 NPAS2 RPN2 LTB4R LETM1 ICAM3

Column: 41598_2018_25357_MOESM4_ESM.xlsx-Pathway_database-Unnamed_892
Caption: we queried the induced DE genes in the MSigDB database32. Nine of the top 1**5**  Supplementary table 5
Genes (23): POLR2B NCR3 PDCD6 SMAD5 NPLOC4 UBE2L6 RPS6KA5 STEAP1 RPAIN LGR5 TSHR SPI1 SORL1 HDAC7 TNNC1 RHO PXK PCDH8 RPS10 P2RY1 LTB4R2 RPA1 ICAM4

Column: 41598_2018_25357_MOESM4_ESM.xlsx-Pathway_database-Unnamed_893
Caption: we queried the induced DE genes in the MSigDB database32. Nine of the top 1**5**  Supplementary table 5
Genes (23): PDCD6IP STIM1 RPF1 RPS6KB2 NCSTN TNNI3 UTS2 NR0B1 RPS11 POLR2D LHCGR PCDHA1 SPINK5 SPN RPA2 ICAM5 RND1 P2RY11 PXN HDAC8 LTBP2 UBE2M SMARCA1

Column: 41598_2018_25357_MOESM4_ESM.xlsx-Pathway_database-Unnamed_894
Caption: we queried the induced DE genes in the MSigDB database32. Nine of the top 1**5**  Supplementary table 5
Genes (23): IFITM1 RPA3 RPS9 TNNT2 P2RY2 PDF STOM NR0B2 HDAC9 RPGRIP1L SPN PCDHA10 LTBR NECAP2 LIFR SSPN SMPD1 RPS12 UBE2N POLR2E QPCT ROBO1 UTS2B

Column: 41598_2018_25357_MOESM4_ESM.xlsx-Pathway_database-Unnamed_895
Caption: we queried the induced DE genes in the MSigDB database32. Nine of the top 1**5**  Supplementary table 5
Genes (23): TNP1 STX1B NEO1 RPA4 RPS17 HDGF PCDHA11 SPOCK1 NR1D2 SMTN LILRB1 RPL11 ROM1 SSTR1 PDHA1 UTS2R UBE2O IFITM3 LTK QSOX1 POLR2H P2RY4 RRBP1

Column: 41598_2018_25357_MOESM4_ESM.xlsx-Pathway_database-Unnamed_896
Caption: we queried the induced DE genes in the MSigDB database32. Nine of the top 1**5**  Supplementary table 5
Genes (23): UBE2Q1 PCDHA2 NR2C2 RPAIN LILRB2 LY6E TOMM22 PDIA2 P2RY6 RUVBL2 STX8 SMURF1 NEU3 IFNAR1 POLR2J SPON2 RABGGTA HERC1 RPL13A RPS19 ROR1 SSTR2 VAV1

Column: 41598_2018_25357_MOESM4_ESM.xlsx-Pathway_database-Unnamed_897
Caption: we queried the induced DE genes in the MSigDB database32. Nine of the top 1**5**  Supplementary table 5
Genes (24): LILRB3 RPF1 SAE1 IFNAR2 SSTR3 VAV3 UBE2Q2 ROR2 PDIA3 RAC1 RPL3 RPL6 PALM PCDHA3 LY96 SPP2 NR2E3 SNAI2 RPS2 SYNGR1 HERPUD1 POLR2L NEXN TOMM40L

Column: 41598_2018_25357_MOESM4_ESM.xlsx-Pathway_database-Unnamed_898
Caption: we queried the induced DE genes in the MSigDB database32. Nine of the top 1**5**  Supplementary table 5
Genes (24): PCDH1 POLR2M RPS27 LIMA1 PCDHA4 HEXIM1 TOP2A SPRR1A PDIA4 RPS14 IFNGR1 RPGRIP1L UBE2R2 SAMD4A SSTR4 LYN VIP ROS1 RAD51 SNCA NR2F2 SYNGR2 NF2 RPL35

Column: 41598_2018_25357_MOESM4_ESM.xlsx-Pathway_database-Unnamed_899
Caption: we queried the induced DE genes in the MSigDB database32. Nine of the top 1**5**  Supplementary table 5
Genes (24): SARS2 NR3C1 SNRK VIPR1 POLR3C SSTR5 LYST NGFR PCDHA5 SPRR1B RPL36 PCDH11X PDIA5 RPL11 TPR HEXIM2 IFNGR2 RAF1 LMAN1 RPS6KA4 UBE2S RRH SYNGR3 RPS3

Column: 41598_2018_25357_MOESM4_ESM.xlsx-Pathway_database-Unnamed_900
Caption: we queried the induced DE genes in the MSigDB database32. Nine of the top 1**5**  Supplementary table 5
Genes (24): RANBP9 POLR3G NR4A3 HFE UBE2U SNTG2 MADCAM1 PCDH12 IGF2R RTN4RL1 ST14 NINJ2 RPS3A SPRY2 RPL13A RPN1 TPT1 PDIA6 RPS6KA5 VIPR2 PCDHA6 SBF1 LMAN2L SYPL1

Column: 41598_2018_25357_MOESM4_ESM.xlsx-Pathway_database-Unnamed_901
Caption: we queried the induced DE genes in the MSigDB database32. Nine of the top 1**5**  Supplementary table 5
Genes (24): POLR3H UBE2V2 SRD5A2 PCDHA7 IGSF1 LMNB1 ST3GAL5 PCDH7 RREB1 TRAF7 RPN2 SOCS5 RPL3 RPS4Y1 MADD PDK1 TAAR5 RARS1 NR5A1 RTN4RL2 HINT2 WNT1 NKG7 SCARF1

Column: 41598_2018_25357_MOESM4_ESM.xlsx-Pathway_database-Unnamed_902
Caption: we queried the induced DE genes in the MSigDB database32. Nine of the top 1**5**  Supplementary table 5
Genes (24): MAGI1 RASA1 NR5A2 RPP30 RPL35 IGSF6 LMTK2 TRAT1 SOD1 PCDH8 PCDHA8 PDK3 HIP1 NLGN1 SRGN RPS5 STAB1 POLR3K RRN3 SCG5 RXFP3 WNT10A TACR1 UBE2W

Column: 41598_2018_25357_MOESM4_ESM.xlsx-Pathway_database-Unnamed_903
Caption: we queried the induced DE genes in the MSigDB database32. Nine of the top 1**5**  Supplementary table 5
Genes (24): RPL36 HIPK2 SCO1 MAL NR6A1 PCDHAC1 PDK4 RBM14 TRIM21 RRP9 IGSF8 SOX11 SRI RYK TACR2 WNT10B NMBR LNPEP RPS6KA4 PCDHA1 RPP38 STAB2 UBE2Z POP1

Column: 41598_2018_25357_MOESM4_ESM.xlsx-Pathway_database-Unnamed_904
Caption: we queried the induced DE genes in the MSigDB database32. Nine of the top 1**5**  Supplementary table 5
Genes (24): MALT1 TACR3 TRIP6 RPP40 STBD1 SOX14 NRF1 PDLIM5 PCDHAC2 RPS6KA5 POP7 SSH1 WNT11 HLA-DOB RCE1 IL10RA LPAR2 RPN1 PCDHA10 SDF2 NMUR1 RSF1 RYR1 UBE3A

Column: 41598_2018_25357_MOESM4_ESM.xlsx-Pathway_database-Unnamed_905
Caption: we queried the induced DE genes in the MSigDB database32. Nine of the top 1**5**  Supplementary table 5
Genes (24): PDZD2 NOD2 ST8SIA2 HLA-DRA STEAP1 MAML1 RPS6KB2 SELENOS POU2F1 SOX15 RPS19 IL10RB RPN2 RO60 TACSTD2 RUNX1 UBE3B WNT16 S1PR3 REN LPAR3 PCDHA11 NRIP1 PCDHB11

Column: 41598_2018_25357_MOESM4_ESM.xlsx-Pathway_database-Unnamed_906
Caption: we queried the induced DE genes in the MSigDB database32. Nine of the top 1**5**  Supplementary table 5
Genes (24): UBE3C IL11RA TRRAP NRL ST8SIA4 RUNX2 S1PR4 WNT2 NHERF4 LPAR4 REPS2 PCDHA2 RPS9 SENP1 STIM1 POU5F1B TBXA2R SOX3 MAML2 NOTCH2 HLCS PCDHB12 RPP30 RPS19BP1

Column: 41598_2018_25357_MOESM4_ESM.xlsx-Pathway_database-Unnamed_907
Caption: we queried the induced DE genes in the MSigDB database32. Nine of the top 1**5**  Supplementary table 5
Genes (24): NOTCH3 RRBP1 HMGB2 SOX8 ADGRL1 NSD1 RET PCDHB15 RPP38 IL12RB1 STAB1 TCIRG1 WNT2B SCARB2 TSC1 SENP7 UBE4A STOM GATB PCDHA3 RPS7 MAML3 RUNX3 PPAN

Column: 41598_2018_25357_MOESM4_ESM.xlsx-Pathway_database-Unnamed_908
Caption: we queried the induced DE genes in the MSigDB database32. Nine of the top 1**5**  Supplementary table 5
Genes (22): STAT3 PEX1 PPARA IL12RB2 PCDHA4 SPARC HMGCR RRP1 STX1B SCN2B RPP40 RUVBL2 UBOX5 NOTCH4 WNT3 RUVBL1 ADGRL2 RIMS1 TEK MAP2K1 NSUN2 TSC2

Column: 41598_2018_25357_MOESM4_ESM.xlsx-Pathway_database-Unnamed_909
Caption: we queried the induced DE genes in the MSigDB database32. Nine of the top 1**5**  Supplementary table 5
Genes (24): MAP2K3 PEX10 RIPK3 STATH RRP9 WNT3A RUVBL2 SAE1 ADGRL3 PCDHB2 HMGCS1 STX8 TTF2 SPDEF NT5E SCN4B TFRC NPC1 PCDHA5 RPS19 PPARGC1A UBR1 IL13RA1 SEPHS1

Column: 41598_2018_25357_MOESM4_ESM.xlsx-Pathway_database-Unnamed_910
Caption: we queried the induced DE genes in the MSigDB database32. Nine of the top 1**5**  Supplementary table 5
Genes (24): RIPK4 TGFBR1 NPFFR2 PPARGC1B RPS19BP1 PCDHA6 MAP2K4 SEPSECS SPEG RSF1 STK4 HMGCS2 SAMD4A SYNGR1 PCDHB3 SCNN1G RXRA LRIT1 NT5M UBR2 TUBG1 WNT4 IL15 PEX11A

Column: 41598_2018_25357_MOESM4_ESM.xlsx-Pathway_database-Unnamed_911
Caption: we queried the induced DE genes in the MSigDB database32. Nine of the top 1**5**  Supplementary table 5
Genes (23): IL17RB NPHS1 THBD PEX11B HMOX1 UBR4 SPG7 PCDHA7 NTHL1 RYBP MAP2K5 RPS7 WNT5A SYNGR2 SARS2 STMN3 PCDHB4 RTCA IRAG2 RNF11 TUBGCP5 MSRB1 SCTR

Column: 41598_2018_25357_MOESM4_ESM.xlsx-Pathway_database-Unnamed_912
Caption: we queried the induced DE genes in the MSigDB database32. Nine of the top 1**5**  Supplementary table 5
Genes (24): PEX12 PPIA SCUBE1 S100A11 MAP2K6 PCDHB6 TUBGCP6 IL18R1 NUAK2 STS HNRNPA1 RTN1 SERP1 NPHS2 RNF139 WNT6 SYNGR3 ULBP1 SBF1 SPHK1 LRP1 RRP1 PCDHA8 THY1

Column: 41598_2018_25357_MOESM4_ESM.xlsx-Pathway_database-Unnamed_913
Caption: we queried the induced DE genes in the MSigDB database32. Nine of the top 1**5**  Supplementary table 5
Genes (24): TUSC3 SDC1 RRP9 TIE1 LRP12 PCDHAC1 STX2 WNT7A SPI1 ULBP2 SYPL1 NPR2 PEX13 RNF14 IL1R1 RTN4 MAP2K7 HNRNPAB SET SCARF1 NUDT21 PCSK7 SAP18 PPIE

Column: 41598_2018_25357_MOESM4_ESM.xlsx-Pathway_database-Unnamed_914
Caption: we queried the induced DE genes in the MSigDB database32. Nine of the top 1**5**  Supplementary table 5
Genes (23): NUFIP1 SCG5 LRP3 PPIG TXNL4A RUVBL1 WNT7B MAP3K10 PCDHAC2 TLR1 SFTPD TAAR5 RSF1 RNF144B IL1RAP SUFU ULBP3 SDCBP NPY1R PEX14 PDGFRA HNRNPK SPINK5

Column: 41598_2018_25357_MOESM4_ESM.xlsx-Pathway_database-Unnamed_915
Caption: we queried the induced DE genes in the MSigDB database32. Nine of the top 1**5**  Supplementary table 5
Genes (24): NPY2R RTCA PCDHB11 SCO1 MAP3K11 IL36R SELL U2AF1 UNC93B1 SPOCK1 PDPN NUP98 RUVBL2 RNF217 LRP5 HOOK3 SGK1 SVIL TACR1 WNT8B PEX16 TLR2 SARS2 PPIH

Column: 41598_2018_25357_MOESM4_ESM.xlsx-Pathway_database-Unnamed_916
Caption: we queried the induced DE genes in the MSigDB database32. Nine of the top 1**5**  Supplementary table 5
Genes (23): TACR2 SDF2 PEX11A SAC3D1 OGG1 PEX19 SYK IL27RA ROCK1 LRP6 PCDHB12 SGK3 HPGD RTN1 PPIL2 TLR3 MAP3K12 SCAF11 U2AF2 SPON2 WNT9A SELP NPY5R

Column: 41598_2018_25357_MOESM4_ESM.xlsx-Pathway_database-Unnamed_917
Caption: we queried the induced DE genes in the MSigDB database32. Nine of the top 1**5**  Supplementary table 5
Genes (22): TBXT HPRT1 OGT SPP2 PEX2 SAP18 TACR3 SELPLG TLR4 ROCK2 LRPAP1 SCAP PEX12 MAP3K13 PPM1D SELENOS RTN4 IFNLR1 PCDHB15 SGSH UBE2L3 WNT9B

Column: 41598_2018_25357_MOESM4_ESM.xlsx-Pathway_database-Unnamed_918
Caption: we queried the induced DE genes in the MSigDB database32. Nine of the top 1**5**  Supplementary table 5
Genes (22): LRRC32 TAGLN XCL1 SENP1 UBE2N SEMA4F MAP3K2 RP2 PPM1G SAP30 PEX13 TLR6 IFNL1 USP18 SPRR1A PEX26 SCMH1 TACSTD2 HPS1 RUVBL1 NRAP ORC1

Column: 41598_2018_25357_MOESM4_ESM.xlsx-Pathway_database-Unnamed_919
Caption: we queried the induced DE genes in the MSigDB database32. Nine of the top 1**5**  Supplementary table 5
Genes (24): HPS4 RUVBL2 TAGLN3 SASS6 SPRR1B SHH TBXA2R PEX3 PPM1M SCRT1 LST1 VASP NRSN2 RPL11 IL2RA ORC2 PEX16 UBE2V1 SENP7 XCL2 MAP3K3 SGCA PCDHB2 TM4SF1

Column: 41598_2018_25357_MOESM4_ESM.xlsx-Pathway_database-Unnamed_920
Caption: we queried the induced DE genes in the MSigDB database32. Nine of the top 1**5**  Supplementary table 5
Genes (23): NRXN1 MAP3K4 TAOK2 PCDHB3 XCR1 PEX2 HRAS PPP1R10 TCIRG1 VAV1 SPRR2A RPL13 IL2RB PEX6 TM4SF4 SAC3D1 SGCB LTB4R SIAH1 ORC3 SET SCAF11 UBE2V2

Column: 41598_2018_25357_MOESM4_ESM.xlsx-Pathway_database-Unnamed_921
Caption: we queried the induced DE genes in the MSigDB database32. Nine of the top 1**5**  Supplementary table 5
Genes (23): TEK RPL14 YWHAB SPRR2B PPP1R13B SIAH2 ORC4 SETMAR LTB4R2 UBE4A IL2RG PEX7 RIDA SCRN1 VCAM1 SGCD MAP3K5 SEPHS1 TM4SF5 PCDHB4 PEX3 SAP18 NRXN3

Column: 41598_2018_25357_MOESM4_ESM.xlsx-Pathway_database-Unnamed_922
Caption: we queried the induced DE genes in the MSigDB database32. Nine of the top 1**5**  Supplementary table 5
Genes (22): PPP1R13L SETX RPL15 ORC5 HS3ST1 TM7SF2 SDAD1 PCDHB6 IL4R PGRMC1 UBE4B SAP30 TFRC SEPSECS SIGIRR MAP3K6 PFKFB1 TBR1 SGCE VHL NTNG1 LTC4S

Column: 41598_2018_25357_MOESM4_ESM.xlsx-Pathway_database-Unnamed_923
Caption: we queried the induced DE genes in the MSigDB database32. Nine of the top 1**5**  Supplementary table 5
Genes (23): SF1 RPL18 TBX1 PPP1R7 MAP3K7 PCSK7 OXSR1 HSCB NTNG2 IL5RA PGRMC2 MSRB1 TM9SF2 SASS6 PFKL USP33 LTK DCAF1 SPRR2D SGCG SDHA SIK1 TGFBR1

Column: 41598_2018_25357_MOESM4_ESM.xlsx-Pathway_database-Unnamed_924
Caption: we queried the induced DE genes in the MSigDB database32. Nine of the top 1**5**  Supplementary table 5
Genes (23): SF3A1 RPL18A IL6R LY6E TMBIM6 SPRR2E PPP1R8 HSD17B1 THBD P4HB NTRK1 SIK2 WAS PDGFRA MAP3K9 PFKM UTP18 SDHD PHB1 SCAF11 TBX10 SGMS2 SERP1

Column: 41598_2018_25357_MOESM4_ESM.xlsx-Pathway_database-Unnamed_925
Caption: we queried the induced DE genes in the MSigDB database32. Nine of the top 1**5**  Supplementary table 5
Genes (23): MAP4K1 SIK3 SEC22A SF3A2 PGAP1 SCRN1 SET RPL19 TBX19 PPP1R9B HSD17B10 PHEX WSB1 SHH IL6ST SPRR2F LY75 THY1 UTP20 NTRK2 TMEM11 PDPN PA2G4

Column: 41598_2018_25357_MOESM4_ESM.xlsx-Pathway_database-Unnamed_926
Caption: we queried the induced DE genes in the MSigDB database32. Nine of the top 1**5**  Supplementary table 5
Genes (23): MAP4K2 PI4K2A WWP1 RXYLT1 SF3A3 SELP HSD17B11 SHROOM2 SPRR2G IL9R PABPC1 UXT TBX3 RPL21 PEX11A SDAD1 PPP2R3B NTRK3 TIE1 PGS1 LYN SFTPD SIRT1

Column: 41598_2018_25357_MOESM4_ESM.xlsx-Pathway_database-Unnamed_927
Caption: we queried the induced DE genes in the MSigDB database32. Nine of the top 1**5**  Supplementary table 5
Genes (23): HSD17B14 PPP2R5C NTSR1 RPL22 SF3B2 VCL TBX4 SIRT2 PABPC4 TLR1 PIGK SPRY2 PEX12 PHB1 TMPRSS11D LYPD3 SGK1 IMMT MAP4K3 SELENOS SDHA XAF1 SHROOM3

Column: 41598_2018_25357_MOESM4_ESM.xlsx-Pathway_database-Unnamed_928
Caption: we queried the induced DE genes in the MSigDB database32. Nine of the top 1**5**  Supplementary table 5
Genes (23): TMPRSS11E SIRT3 TLR2 RPL23A MAP4K4 SRD5A2 PEX13 PIGR VTI1A SENP2 HSD17B2 YES1 SIGLEC6 TBX5 NTSR2 PHB2 PADI4 LYVE1 PPP2R5D SF3B3 INSR SDHD SGK3

Column: 41598_2018_25357_MOESM4_ESM.xlsx-Pathway_database-Unnamed_929
Caption: we queried the induced DE genes in the MSigDB database32. Nine of the top 1**5**  Supplementary table 5
Genes (22): SF3B4 HSD17B4 SRGN RPL24 WIPI2 TMPRSS2 SIRT4 MAP4K5 PPP5C SIGLEC7 NUCB2 TBX6 YWHAB M6PR PEX16 TLR3 SEC22A PIGS PAIP1 SGSH IPO5 PHKA2

Column: 41598_2018_25357_MOESM4_ESM.xlsx-Pathway_database-Unnamed_930
Caption: we queried the induced DE genes in the MSigDB database32. Nine of the top 1**5**  Supplementary table 5
Genes (21): TNFRSF10C TLR4 HSD3B1 TCF12 NUMB MADD SFPQ RPL26 PHTF2 SELP PPT1 PEX2 MAPK1 PAK1 YWHAZ SRI IPO7 WWP2 SIGMAR1 SIRT5 PIGT

Column: 41598_2018_25357_MOESM4_ESM.xlsx-Pathway_database-Unnamed_931
Caption: we queried the induced DE genes in the MSigDB database32. Nine of the top 1**5**  Supplementary table 5
Genes (22): IRS4 TLR6 ZAP70 PHYH XPO7 RPL27A PIGU SHH SIRPB1 PAK2 MAEA SELENOS SFSWAP TNFRSF13B MAPK10 NUP85 PEX3 HSD3B2 SIRT6 ST8SIA2 TCF15 PQBP1

Column: 41598_2018_25357_MOESM4_ESM.xlsx-Pathway_database-Unnamed_932
Caption: we queried the induced DE genes in the MSigDB database32. Nine of the top 1**5**  Supplementary table 5
Genes (22): ZBP1 OCLN PI4KA SIAH1 MAGEE1 PAM PRC1 ITGA1 TCF21 ST8SIA4 SIT1 SLC35A1 TNFRSF1A SHOX MAPK11 XRCC4 RPL28 PITPNM3 TM4SF1 SENP2 HSF2BP PGRMC1

Column: 41598_2018_25357_MOESM4_ESM.xlsx-Pathway_database-Unnamed_933
Caption: we queried the induced DE genes in the MSigDB database32. Nine of the top 1**5**  Supplementary table 5
Genes (22): PI4KB TNFRSF25 TM4SF4 MAGT1 MAPK12 SERINC1 ITGA10 TCOF1 PKD1 PREB HSP90B1 PRKN SIGIRR XRCC6 OLR1 STAB1 ZBTB16 RPL29 SLC10A1 PGRMC2 SIAH2 SMAD3

Column: 41598_2018_25357_MOESM4_ESM.xlsx-Pathway_database-Unnamed_934
Caption: we queried the induced DE genes in the MSigDB database32. Nine of the top 1**5**  Supplementary table 5
Genes (22): RBSN YKT6 PICK1 TNFRSF4 CRIPTO TM4SF5 SIN3A SMAD4 RPL3 SETX MAL SIGIRR OPCML PKD2 SLC10A2 PHB1 PRICKLE1 ITGA11 MAPK13 STAT3 HSPA1B PARN

Column: 41598_2018_25357_MOESM4_ESM.xlsx-Pathway_database-Unnamed_935
Caption: we queried the induced DE genes in the MSigDB database32. Nine of the top 1**5**  Supplementary table 5
Genes (21): SF1 PKD2L2 SMARCE1 PRKCD TEAD4 PARP1 ITGA2 PIGA PHEX HSPA4L SIRT1 ZAP70 SLC11A1 OPN1LW SIK1 RPL30 TM7SF2 STATH MALL TNFRSF9 MAPK14

Column: 41598_2018_25357_MOESM4_ESM.xlsx-Pathway_database-Unnamed_936
Caption: we queried the induced DE genes in the MSigDB database32. Nine of the top 1**5**  Supplementary table 5
Genes (21): SMG1 SIK2 OPN1MW SF3A1 MAN1A2 PIGB STK36 ZBTB16 PKP2 PI4K2A TNFSF10 HSPA9 PRKCI TM9SF2 SIRT2 TFAP2A ITGA3 RPL31 MAPK6 SLC11A2 PARP2

Column: 41598_2018_25357_MOESM4_ESM.xlsx-Pathway_database-Unnamed_937
Caption: we queried the induced DE genes in the MSigDB database32. Nine of the top 1**5**  Supplementary table 5
Genes (22): SMURF1 OPN1SW SIK3 PIGC MAPK7 PIGK SF3A2 PLA2R1 HSPB1 STMN3 ITGA5 RPL34 MAN1B1 PARP3 SERINC1 SLC12A2 ZCRB1 TNFSF12 PRM1 TMBIM6 SIRT4 TFAP2B

Column: 41598_2018_25357_MOESM4_ESM.xlsx-Pathway_database-Unnamed_938
Caption: we queried the induced DE genes in the MSigDB database32. Nine of the top 1**5**  Supplementary table 5
Genes (22): PRM2 PIGR TGFB1 HSPB2 MAPK8 SETX ITGA8 TMEM11 SLC12A3 TNFSF15 SIRT5 PIGF SMURF2 PLEKHB1 ZER1 MAN1C1 SIRT1 OPN3 PARP4 STS RPL35 SF3A3

Column: 41598_2018_25357_MOESM4_ESM.xlsx-Pathway_database-Unnamed_939
Caption: we queried the induced DE genes in the MSigDB database32. Nine of the top 1**5**  Supplementary table 5
Genes (22): PIGS HSPD1 OPRD1 SLC12A4 SKIL MAPK8IP1 SF3B2 RPL37 PNPLA3 RXYLT1 PIGG TGFB2 ITGA9 MAP4K2 PATZ1 STX2 ZMAT5 SIRT2 SNRK SF1 TNFSF4 PRMT1

Column: 41598_2018_25357_MOESM4_ESM.xlsx-Pathway_database-Unnamed_940
Caption: we queried the induced DE genes in the MSigDB database32. Nine of the top 1**5**  Supplementary table 5
Genes (22): TMPRSS11D MARCO SUFU PRMT2 TNFSF8 PIGH OPRK1 ITGAD SLC12A6 PAWR SOCS1 MAPK8IP2 SF3B3 TGFB3 HSPE1 SLA2 SF3A1 PODXL ZNF148 PIGT RPL38 SIRT3

Column: 41598_2018_25357_MOESM4_ESM.xlsx-Pathway_database-Unnamed_941
Caption: we queried the induced DE genes in the MSigDB database32. Nine of the top 1**5**  Supplementary table 5
Genes (22): TMPRSS11E PODXL2 RPL39 SF3B4 SLC12A7 ITGAE MAPK8IP3 TGM3 PIGK SLBP SIRT4 HSPH1 PRMT7 SVIL ZNF281 OPRL1 TPBG SPCS1 MAS1 PIGU PAX1 SF3A2

Column: 41598_2018_25357_MOESM4_ESM.xlsx-Pathway_database-Unnamed_942
Caption: we queried the induced DE genes in the MSigDB database32. Nine of the top 1**5**  Supplementary table 5
Genes (22): PRMT8 MATR3 TPO HTATIP2 SPG7 OPRM1 POMT1 SF3A3 SGMS1 RPL3L SYK TMPRSS2 SLC23A1 SIRT5 MAPK9 SLC13A2 ZNF350 PITPNM3 ITGAM PAX2 TGM5 PIGO

Column: 41598_2018_25357_MOESM4_ESM.xlsx-Pathway_database-Unnamed_943
Caption: we queried the induced DE genes in the MSigDB database32. Nine of the top 1**5**  Supplementary table 5
Genes (22): PKD1 SLC23A2 MAPKAPK2 PRPF18 SGMS2 PIGS HTRA2 RPL4 TPSG1 ZRSR2 PAX3 TNFRSF10C SF3B2 TBXT SPN TH PPP2R5C SIRT6 MBTPS2 OR10J1 SLC13A4 ITGAX

Column: 41598_2018_25357_MOESM4_ESM.xlsx-Pathway_database-Unnamed_944
Caption: we queried the induced DE genes in the MSigDB database32. Nine of the top 1**5**  Supplementary table 5
Genes (20): SLC14A1 SPRR1A SLC28A1 HTT MAPKAPK3 PRPF3 ZW10 PIGT RPL41 OR1D2 ITGB1 TNFRSF13B THBS4 PAX5 TRAT1 TAGLN SF3B3 SLC35A1 PKD2 MC1R

Column: 41598_2018_25357_MOESM4_ESM.xlsx-Pathway_database-Unnamed_945
Caption: we queried the induced DE genes in the MSigDB database32. Nine of the top 1**5**  Supplementary table 5
Genes (22): ZWILCH MC2R PIGU PKD2L2 SLC28A2 SF3B4 SPRR1B SMAD3 PRAF2 SHROOM1 HYAL2 ITGB3 TAGLN3 PAX8 RPL5 MAPKAPK5 THY1 SLC15A1 PRPF31 TRHDE OR1D4 TNFRSF1A

Column: 41598_2018_25357_MOESM4_ESM.xlsx-Pathway_database-Unnamed_946
Caption: we queried the induced DE genes in the MSigDB database32. Nine of the top 1**5**  Supplementary table 5
Genes (20): SGMS1 TNFRSF25 TIE1 TRHR HYOU1 SMAD4 PIGV PKHD1 OR1E2 SLC29A1 MAPRE2 MC3R PBX1 ITGB4 PRPF4 SLC15A2 ZWINT PRKD1 SHROOM2 RPL6

Column: 41598_2018_25357_MOESM4_ESM.xlsx-Pathway_database-Unnamed_947
Caption: we queried the induced DE genes in the MSigDB database32. Nine of the top 1**5**  Supplementary table 5
Genes (21): TRIM27 TIMELESS SLC16A10 SQSTM1 TNFRSF4 PRPF6 PRLHR ITGB6 SMARCE1 IARS1 SHROOM4 PBX3 OR3A2 RPL7 MARCO TBR1 MC4R SGMS2 PKP2 SLC29A2 PIGY

Column: 41598_2018_25357_MOESM4_ESM.xlsx-Pathway_database-Unnamed_948
Caption: we queried the induced DE genes in the MSigDB database32. Nine of the top 1**5**  Supplementary table 5
Genes (20): PROCR PLA2R1 TNFRSF9 TIMM8A PIGZ TRIP6 SLC2A4RG PBX4 TBX1 MC5R RPL7A ICA1 ITGB7 SLC16A2 MARK1 SIRT2 PRPF8 SMG1 OR52A1 SRC
